Paper: PMC13107520
Source: Rummagene, which extracts columns of genes from supplementary tables. Genes are given as human symbols even where the study used another organism, and not in the table's order.

Column: Supplementary_Data2.xlsx-Table_SV-Unnamed_1
Genes (257): ACTG2, ADAM12, ADAT2, ADTRP, AHSP, AKIP1, ANKS1B, APOLD1, ARID5B, ASB2, B3GALT2, BATF, BCAS3, BCL2, BEND7, BFSP2, BIRC3, BTLA, BTNL8, CARD16, CCDC141, CCL22, CCND2, CCNG2, CCR4, CCR6, CCR8, CD177, CD2, CD200, CD27, CD28, CD3D, CD4, CD5, CD7, CD70, CD80, CDIP1, CEACAM1, CENPM, CEP55, CHN1, CHRNA6, CHST7, CISH, CLNK, COL9A2, CORO1B, CPA5, CPNE2, CRADD, CSTF2, CTLA4, CUL9, CXCR3, CXCR6, DCP1B, DNAH8, DNPH1, DUSP10, DUSP16, DUSP4, EBI3, ENTPD1, EPHB6, EPHX2, EPOP, EPSTI1, ERI1, ETV7, F5, FAM110A, FAM184A, FAM78B, FANK1, FAS, FBLN7, FCRL3, FOXO1, FOXP3, GADD45A, GALM, GATA3, GBP2, GBP5, GCNT1, GEM, GLCCI1, GNG8, GPR155, GPR19, GPR82, GRPEL2, GTSF1L, H2BC15, HACD1, HAPLN3, HDIP1, HNRNPLL, HOXB2, HS3ST3B1, ICA1, ICOS, IGFLR1, IKZF2, IKZF4, IL10RA, IL12RB1, IL12RB2, IL18R1, IL1R2, IL21R, IL2RA, IL2RB, IL2RG, IL32, IL7, INPP1, INPP5F, IPCEF1, IRF4, ITM2A, ITPRIPL1, IZUMO4, JAKMIP1, KCNN4, KLHDC7B, LAG3, LAIR2, LAT, LAX1, LAYN, LCK, LMCD1, LRRC2, LRRC32, LRRC61, LTA, LTB, LY6G5C, MAF, MAGEH1, MAST4, MCF2L2, MEOX1, METTL8, MICAL2, NAB1, NCK2, NDC80, NDFIP2, NEK10, NEMP2, NETO2, NHLRC4, NINJ2, NTRK1, OLFM2, OTUD5, P2RY10, PABIR3, PAGE5, PAK3, PARD6G, PBX4, PBXIP1, PCED1B, PCYOX1L, PDCD1, PHACTR2, PHLDA1, PHTF2, PIM2, PKIA, PLCL1, PMAIP1, PMCH, PNMA5, POU3F1, PPP1R3F, PRDM1, PRDM8, PRKAR1B, PTGIR, PTP4A3, PTTG1, RAB33A, RASGRP1, REC8, REEP2, RGS1, RHOH, RTKN2, SARDH, SAYSD1, SERPINE2, SH2D1A, SH2D2A, SIRPG, SIT1, SKAP1, SLA, SLAMF1, SLC16A1, SLC27A2, SLC35F2, SMPD3, SNX9, SOCS1, SPOCK2, SSTR3, STAM, STAMBPL1, SUSD3, TAFA2, TBC1D4, TBC1D8, TCAF2, THADA, THEM4, TIGIT, TMPRSS3, TMPRSS6, TNFRSF13B, TNFRSF18, TNFRSF1B, TNFRSF25, TNFRSF4, TNFRSF8, TNFRSF9, TNIP3, TOX, TOX2, TRAF1, TRAF3, TRIM59, TSHR, TSPAN5, TTC39C, TTN, USP51, UTS2, UXS1, VAV3, VDR, WHRN, WNT10A, ZBED2, ZBTB32, ZC2HC1A, ZC3H12D, ZCCHC18, ZDBF2, ZNF101, ZNF80, ZNRF1
